Paper: PMC10730666
Gene lists read by software from the paper's tables and supplementary files (Rummagene). Names were converted to human gene symbols, whatever the organism studied; row order is not kept.

Column: Table_5.XLSX-List_of_proteins-Unnamed_1
Caption: and 7, respectively or were significantly enriched in ATXN1(Q82) IIBs (COL3A1, PXDN, and MRC2) (**Supplementary Table 5**)  Click here for additional data file
Genes (1272): AARS1 ABCF1 ABI2 ABLIM1 ACACA ACADSB ACAN ACD ACLY ACOT13 ACOX1 ACSM5 ACTB ACTC1 ACTG1 ACTN4 ACTR2 ACTR3 ADAM22 ADAMTS9 ADAMTSL4 ADAR ADCYAP1 ADD1 ADD2 ADD3 ADPGK AFAP1 AFDN AGO3 AGR2 AGRP AGTPBP1 AGTR1 AHDC1 AHNAK AIFM1 AIMP2 AIP AKAP1 AKAP12 AKR1C1 AKT1 ALB ALDH1B1 ALDOA ALKBH8 ALPG ALYREF AMBP ANKHD1-EIF4EBP3 ANKLE2 ANKRD26 ANKRD28 ANKRD29 ANKRD44 ANLN ANP32A ANP32B ANTXR1 ANXA1 ANXA2 AOPEP AP2A1 AP2A2 AP2B1 AP2M1 APCS APLNR APOA1 APOBEC3C APOH AR ARF6 ARFGEF1 ARG1 ARHGAP11A ARHGAP21 ARHGAP24 ARHGAP39 ARHGEF1 ARHGEF11 ARHGEF2 ARID5A ARL2 ARMC1 ARMH4 ARPC1B ARPC3 ARPC4 ARPC5L ARRB1 ARRB2 ASB2 ATF2 ATG101 ATL3 ATP1A3 ATP2B2 ATP5F1A ATP5F1B ATP5F1C ATP6V0D1 ATP6V1B2 ATXN1 ATXN1L ATXN2 BAG2 BAG6 BASP1 BCAN BCAR1 BCL6 BMP2K BRCA1 BRCA2 BRINP3 BROX BTAF1 BTRC BUB3 BZW2 C1QA C1QB C1QBP C1orf94 C2CD5 CACYBP CALM1 CAMK1 CAMKK2 CAND1 CAP1 CAPN6 CAPZA1 CAPZA2 CAPZB CARD8 CASR CAV2 CBL CBLC CBX3 CBX5 CCAR2 CCDC88A CCL2 CCL20 CCL21 CCL5 CCL8 CCN2 CCN3 CCNB2 CCNK CCR2 CCT2 CCT3 CCT4 CCT5 CCT6A CCT7 CCT8 CD44 CD59 CD99L2 CDC16 CDC27 CDC42 CDC5L CDCA8 CDK1 CDK11B CDK2 CELF2 CEP162 CER1 CFL1 CFL2 CHD2 CHD4 CHGB CHMP4B CHORDC1 CHUK CIC CIRBP CKAP5 CKB CLASRP CLIC2 CLIC5 CLINT1 CLNS1A CLTA CLTB CLTC CMIP CNN2 CNOT1 CNPY3 CNR2 CNST CNTN1 COBL COIL COL1A1 COL3A1 COL5A1 COL7A1 COL8A2 COLQ COMT COPB1 COPE COQ9 CORO1B CORO1C CORO2A CPM CPNE1 CPSF6 CPSF7 CREBBP CRK CRMP1 CRP CSDE1 CSF3R CSK CSN1S1 CSNK1E CSNK2A1 CSNK2B CTBP1 CTNNAL1 CTNNB1 CTNND1 CTR9 CTTN CUL2 CUL3 CUL5 CXCL12 CXCR3 CYBRD1 CYLD CYP1A1 DAB2 DAPK3 DAZAP2 DBN1 DCAF7 DCN DCTN3 DCUN1D1 DCUN1D5 DDX1 DDX18 DDX47 DDX6 DEFA1 DGKH DGUOK DHX15 DHX30 DHX8 DIAPH1 DIMT1 DIO2 DIS3 DISC1 DIXDC1 DKKL1 DLD DLG4 DLL1 DMD DMPK DMWD DNAAF2 DNAJA3 DNAJB1 DNAJB6 DNAJC28 DND1 DNPEP DOCK11 DOK1 DOK2 DOK4 DOK5 DOK6 DPYS DPYSL2 DPYSL3 DPYSL4 DPYSL5 DRD2 DRD3 DSG2 DTNB DTX3 DYNC1H1 DYNC1LI1 DYNC1LI2 DYNLL1 DZIP3 ECPAS ECT2 EEF1B2 EEF2 EFEMP2 EFTUD2 EGFL7 EGFR EGLN3 EIF1AY EIF2S3 EIF3B EIF3F EIF3K EIF4A1 EIF4E2 EIF4ENIF1 EIF4H EIF5 EIF5B EIF6 ELAVL1 ELK1 ELL2 ELL3 ELOB ELOC ELP5 EMC7 EMG1 ENAH ENDOD1 ENO1 EP300 EPB41 EPN1 EPS15 EPS15L1 ERAL1 ERBB2 ERBB3 ERLIN2 ERP44 ESR1 ESR2 ESRP1 ESYT1 ESYT2 ETV6 EYA1 EZH2 EZR F13A1 F3 FABP1 FAM78A FAM90A1 FARSB FASLG FAT1 FBLIM1 FBLN1 FBLN2 FBN1 FBXO6 FBXO7 FDFT1 FDPS FEN1 FERMT3 FGL1 FILIP1 FIP1L1 FKBP4 FKBP9 FKRP FLII FLNA FLNB FLOT1 FLOT2 FN1 FOXC1 FOXK1 FOXO3 FOXO6 FOXP3 FRS2 FSCN1 FUS FXR1 FYN G3BP1 G6PD GAB1 GALE GALK2 GALNTL5 GANAB GAPDH GAR1 GART GAS1 GBP2 GCA GDI2 GDNF GFRA1 GJB7 GLRX3 GLUD1 GMEB2 GML GMPPB GMPS GNAI1 GNAI3 GNB2 GNG12 GP1BA GPR141 GPR21 GPR52 GRB10 GRB2 GRB7 GSK3B GSN GSPT1 GSTK1 GSTO1 GSTP1 GTPBP4 H1-10 H1-2 H1-5 H2AC1 H2AC12 H2AZ2 H2BC11 H2BC13 H2BC21 H2BC9 H3-4 H3C1 HADHA HAPLN1 HAUS1 HAX1 HCK HDAC1 HDAC11 HDAC3 HDAC4 HDAC6 HDAC8 HDAC9 HEY2 HIF1A HIF1AN HIPK2 HIVEP1 HMGA1 HMGB1 HMGB2 HNRNPD HNRNPDL HNRNPF HNRNPH2 HNRNPK HNRNPLL HOMER1 HOMER3 HPCAL1 HRAS HSCB HSD17B3 HSFX2 HSP90AA1 HSP90AB1 HSPA1A HSPA5 HSPA8 HSPA9 HSPB1 HSPB7 HSPG2 ICE2 IDI1 IFNE IGF2BP3 IGF2R IGFBP3 IKBKB IKBKG ILF3 ILK IMPDH2 INF2 ING2 ING5 INSL5 IPO4 IPO5 IQCB1 IQGAP1 ISG15 IST1 ITGA2B ITGA4 ITGA5 ITGAV ITGB1 ITGB3 ITGB6 ITGB7 ITK ITPR3 ITPRID2 ITSN1 JADE3 JAG1 JAG2 JSRP1 JUP KANK1 KANK2 KARS1 KAT5 KCNE4 KCTD10 KCTD15 KDELR3 KDM1A KIAA1958 KIDINS220 KIF11 KIF21A KIF21B KIT KIZ KLF15 KLF3 KLF5 KLHL12 KPNA2 KPNB1 KRAS KRT1 KRT10 KRT18 KRT2 KRT31 KRT5 KYNU LACRT LAMP1 LASP1 LCP1 LDHA LDHB LGALS1 LGALS14 LGALS3 LGALS3BP LGALS8 LGALS9 LGALS9C LGI1 LGR5 LIMA1 LIMS1 LIPH LMNA LNPK LOX LOXL2 LPA LRBA LRRC40 LRRC59 LRRFIP1 LRRFIP2 LRRIQ1 LRRK1 LRRK2 LRSAM1 LSM12 LSP1 LTBP1 LUZP1 LZTS2 MACF1 MAD2L2 MAG MAMDC2 MAML1 MAP2K1 MAP2K3 MAP3K1 MAP3K2 MAP3K3 MAP3K7 MAP4 MAPK14 MAPRE1 MATR3 MBNL1 MBNL2 MCM2 MCM3 MCM6 MDH2 MDM2 MDN1 MED15 MED27 MEF2A MEF2C MEPE MET METTL14 METTL17 METTL27 MGARP MIA MISP MKI67 MLF1 MLF2 MLH1 MMP2 MMP9 MMS19 MOCS3 MORC4 MORF4L2 MPP1 MPRIP MRPL13 MRPL20 MRPL30 MRPL40 MRPL55 MRPL9 MRPS18A MRPS23 MRPS28 MRPS34 MRTO4 MSH2 MSI2 MSN MT-CO2 MTA2 MTHFD1 MTNR1A MTNR1B MYBL2 MYC MYH10 MYH11 MYH9 MYL4 MYL6 MYO18A MYO19 MYO1B MYO1C MYO1E MYO5A MYO5B MYO5C MYO6 MYOC MYOM2 MYOT MYOZ1 NAA15 NACA NAPA NAPG NARS1 NAT10 NAV2 NCBP1 NCKIPSD NCOR1 NCOR2 NCS1 NDUFA2 NDUFA5 NDUFA9 NDUFS3 NDUFV2 NEB NECAP2 NELL1 NELL2 NEXN NGRN NHP2 NID1 NIN NINL NIPSNAP1 NIPSNAP2 NLGN3 NLK NOL8 NOLC1 NOP2 NOP58 NOTCH1 NOTCH2 NOTCH2NLA NPHP1 NPM1 NR2C2 NRAS NRIP1 NRP1 NRTN NTN1 NUCLEOLIN NUDT12 NUDT21 NUFIP1 NUP155 NUP205 NUP210 NUP93 NVL NXPH2 OBSCN OLA1 OPRM1 OR10H1 OTUB1 OTUD1 OTUD5 OTX2 P4HA3 PA2G4 PAFAH1B2 PAICS PAK1 PAK5 PALLD PALM PCDHGC3 PCK2 PCM1 PCMT1 PCNA PDAP1 PDCD10 PDCD5 PDE10A PDE3A PDGFB PDHB PDIA6 PDLIM5 PDLIM7 PELO PELP1 PEPD PF4 PFDN1 PFDN2 PFKL PFKP PGAM5 PGK1 PHB1 PHGDH PHLDB2 PHPT1 PI4KA PIAS1 PIAS2 PICALM PICK1 PIK3C2A PIK3R1 PIM2 PKD1 PKM PLA2G12A PLAT PLAUR PLCG1 PLEC PLEKHG3 PLEKHG6 PLEKHN1 PLG PLK1 PLXNA3 PMS1 PMS2 PNKP PNPLA3 POLH POLR1C POLR2C POM121 POMP POT1 PPFIBP1 PPID PPM1J PPP1CA PPP1CB PPP1CC PPP1R12A PPP1R18 PPP1R9B PPP2CA PPP2CB PPP2R1A PPP3CB PQBP1 PRDM1 PRDX3 PRDX4 PRDX6 PRKAR1A PRKAR2A PRKCB PRKCZ PRKN PRMT1 PRMT5 PRPF19 PRPF4 PRPF40A PRPS2 PRR20A PRRC2B PRSS2 PRX PSD3 PSEN1 PSEN2 PSG8 PSMA2 PSMA4 PSMA5 PSMA6 PSMB1 PSMB2 PSMB3 PSMB5 PSMC3 PSMC6 PSMD11 PSMD13 PSMG1 PSMG2 PTGDS PTGES3 PTGIR PTH1R PTK2 PTPA PTPN1 PTPN12 PTPRF PTPRK PUF60 PXDN PXN PYCR2 QARS1 QKI R3HDM1 RAB10 RAB11FIP2 RAB35 RAB5C RAB7A RAB8B RABGGTB RAC1 RAD51 RAE1 RAI14 RALA RALY RANBP6 RAP1B RAP2B RAPGEF4 RASA1 RB1 RBBP4 RBFOX1 RBFOX2 RBL1 RBM12 RBM14 RBM15 RBM17 RBM39 RBM4 RBMS3 RBPJ RBPMS RCC1 RCC2 RCN1 REG3A REL RET RETREG3 RFLNA RFPL2 RHOA RHOB RHOT1 RHOT2 RHOXF2 RIN3 RIPK3 RIPK4 RNF111 RNF123 RNF31 RNH1 RPA1 RPA2 RPF2 RPL10A RPL12 RPL13A RPL14 RPL15 RPL21 RPL23A RPL24 RPL27A RPL28 RPL29 RPL31 RPL35 RPL36 RPL4 RPL5 RPL6 RPL7 RPL8 RPLP2 RPN1 RPS10 RPS15 RPS16 RPS23 RPS24 RPS25 RPS26 RPS6KA2 RPS7 RRP7A RSU1 RTCB RTRAF RUVBL2 S100A10 S100B SAMM50 SAR1A SARM1 SART3 SCGB1A1 SCGB2A2 SCIN SCRIB SDC1 SDC2 SEC13 SEC22B SEC23A SEC23B SEC24C SEC61B SELL SELP SEPTIN2 SEPTIN9 SET SETD6 SF1 SF3A3 SF3B1 SF3B6 SGCA SGIP1 SGPP1 SGTB SH2B3 SH3GLB1 SH3RF1 SHANK3 SHC1 SIN3A SIN3B SIPA1 SIRT1 SIRT3 SIRT6 SIX5 SKP1 SKP2 SLAMF1 SLC25A1 SLC39A4 SLC39A8 SLC3A2 SLC4A2 SLC4A8 SLC51A SLC6A13 SLC6A2 SLIT3 SMAD3 SMAD4 SMAP2 SMC3 SMCHD1 SNAP23 SNCA SND1 SNRNP70 SNRPA SNRPB SNRPD3 SNRPE SNTB1 SNTB2 SNU13 SNW1 SNX1 SORBS2 SORT1 SOX11 SOX5 SPARC SPCS3 SPDEF SPECC1 SPTAN1 SPTBN1 SPTBN2 SQSTM1 SRARP SRC SREBF1 SRI SRP14 SRP68 SRP72 SRSF1 SRSF3 SRSF9 SSB SSBP1 SSH2 ST13 ST14 ST6GALNAC6 ST8SIA4 STAC STAC2 STAM2 STAT3 STAT5A STIP1 STOM STON2 STRN STUB1 STX1A STX4 STXBP3 SUB1 SUMO1 SUMO2 SUMO3 SUN2 SUPT20H SUPT5H SUV39H1 SUZ12 SVIL SYBU SYMPK SYNCRIP SYNE2 SYNPO SYNPO2 TAB2 TAF5L TAFA4 TANC1 TANC2 TARS1 TBC1D4 TBC1D5 TBC1D9B TBL1XR1 TBR1 TBX3 TCAP TCEANC TCP1 TEAD1 TEAD4 TENT5A TENT5B TERF1 TES TF TFAM TFRC TGFBI TGM2 TGOLN2 THBS1 THOC2 TIMCC TIMD4 TJP1 TK1 TKT TLN1 TMEM184A TMOD1 TMOD3 TNC TNFRSF1B TNIK TNIP2 TNS3 TOLLIP TOMM70 TOP1 TOX4 TP53 TPM2 TPM3 TPM4 TPR TPRN TPX2 TRAF2 TRAK1 TRAP1 TRIB3 TRIM32 TRIM38 TRIM47 TRIO TRIP6 TRMT1 TRRAP TSC1 TSHR TTC19 TTC9C TTLL12 TTN TUBA1C TUBA4A TUBB3 TUBB4B TUBB6 TWF1 TXNIP TXNL4A U2AF1 U2AF2 UAP1 UBE2E1 UBE2E3 UBE2I UBE2L3 UBE2M UBE2N UBE4B UBL4A UBQLN1 UBQLN2 UBQLN4 UBXN1 UNC5C USF1 USP14 USP15 USP39 USP45 USP54 USP7 UTRN VAPA VASN VASP VCAM1 VCAN VCL VCP VDAC2 VHL VIP VPS18 VPS26A VPS28 VPS35 VSNL1 VSTM2L VWA5A WDFY3 WDR1 WDR62 WSB1 WTAP XPO1 XPR1 XRCC5 XRCC6 YBX1 YES1 YTHDC1 YTHDF2 YWHAB YWHAE YWHAG YWHAH YWHAQ YWHAZ YY1AP1 ZBTB20 ZBTB32 ZC3H10 ZC3H11A ZCCHC8 ZDHHC17 ZFP41 ZFYVE9 ZGRF1 ZHX1 ZHX3 ZKSCAN4 ZNF106 ZNF276 ZNF488 ZNF517 ZNF668 ZNRF3 ZSCAN1 ZW10 ZXDC ZYX

Column: Table_4.XLSX-Motif_enrichment-Motif_1; Table_4.XLSX-Motif_enrichment-Unnamed_2
Caption: as potential binding sites for proteins belonging to the PUF, RRM, and KH families (**Supplementary Table 4**)  Click here for additional data file
Genes (11): MSI1 MSI2 PCBP1 PCBP2 PCBP3 PCBP4 PUM1 PUM2 RBM28 TIA1 TIAL1

Column: Table_3.XLSX-Motifs-Unnamed_3
Caption: of genes in which they were identified are shown in Supplementary Figure 4 and **Supplementary Table 3**  Click here for additional data file
Genes (37): ADAM22 ADAMTS9 ADD3 AHNAK AOPEP ATXN1 CHGB DPYSL3 FAT1 FLNA FN1 FOXO3 HDAC9 KIF21A LGR5 MBNL2 NAV2 NOTCH2 PDE10A PDE3A PSD3 PXDN RBMS3 RET SGIP1 SLC4A2 SLC6A2 SLIT3 STAC SYNPO2 TANC1 TANC2 TMOD1 TNS3 UNC5C VCAN WSB1

Column: Table_2.XLSX-Supplementary_table_2-List_of_genes_corresponding_to_enriched_RNA_transcripts_in_YFP-ATXN1_Q82_IIBs
Caption: that were specifically enriched in polyQ IIBs compared to control samples (p-value < 0.05) (**Supplementary Table 2**)  Click here for additional data file
Genes (87): ADAM22 ADAMTS7 ADAMTS9 ADD3 AHNAK AOPEP ATP7A ATXN1 AUTS2 CALD1 CCAR1 CDON CHGB COL3A1 DBNL DPYSL3 EGR1 FAT1 FLNA FLNB FN1 FOXN3 FOXO3 FTL GAB2 GPATCH8 HDAC9 HIF1A IGF1R KIF21A LAMA3 LAMB2 LAMC1 LGALS3BP LGR5 LIMCH1 MAP3K12 MAP4 MBNL2 MRC2 MT-ATP6 MT-ND2 NAV2 NCAM1 NFIB NID1 NOTCH2 NOTCH3 NSD3 NUFIP2 PCOLCE PDE10A PDE3A PDGFRB PHOX2A PPP1R12B PSD3 PXDN RBMS3 RET RGS5 RHOT2 SCN9A SGIP1 SLC4A2 SLC6A2 SLIT3 SORCS1 SOX11 SP1 STAC SYNPO SYNPO2 TANC1 TANC2 TBL1XR1 TBX2 TMOD1 TNS3 TWIST1 UNC5C VCAN VIM WDFY2 WSB1 ZNF608 ZNF800

Column: Table_1.XLSX-Primer_sequences-Target_Gene
Caption: selected from the literature (Zhu et al., 2023) and their sequences are shown in **Supplementary Table 1**  Click here for additional data file
Genes (5): COL3A1 FAT1 FLNA FN1 MRC2
